Gene lists read by software from the paper's tables and supplementary files (Rummagene). Names were converted to human gene symbols, whatever the organism studied; row order is not kept.

Genes (15): BIRC6 EIF4G2 SOX4 PLK2 NF1 CREB1 HOXA10 CCNT2 E2F3 COP1 FASLG PBX2 RAB27B NANOG MAPK7
Column: 13045_2019_Article_734.nxml--Targets

Paper: PMC6534901
